Paper: PMC7395761
Gene lists read by software from the paper's tables and supplementary files (Rummagene). Names were converted to human gene symbols, whatever the organism studied; row order is not kept.

Column: 41467_2020_17696_MOESM6_ESM.xlsx-Sheet1-Supplementary_Data_3_Summary_Association_Results_for_KSHV_IgG_antibody_levels_and_Imputed_Classical_Four-Digit_HLA-_Alleles; 41467_2020_17696_MOESM7_ESM.xlsx-Sheet1-Supplementary_Data_4_Summary_Association_Results_for_EBV_IgG_antibody_levels_and_Imputed_Classical_Four-Digit_HLA_Alleles; 41467_2020_17696_MOESM8_ESM.xlsx-Sheet1-Supplementary_Data_5_Pairwise_Linkage_Disequilibrium_r2_Values_between_HLA--DRB1_15_01_and_Imputed_Classical_HLA-_Alleles
Caption: Supplementary Data 3
Genes (11): HLA-DRB3 HLA-DRB1 HLA-DQB1 HLA-A HLA-C HLA-DRB5 HLA-DQA1 HLA-DRB4 HLA-B HLA-DPB1 HLA-DPA1
